Gene lists read by software from the paper's tables and supplementary files (Rummagene). Names were converted to human gene symbols, whatever the organism studied; row order is not kept.

Genes (7): SOD1, BAX, GAPDH, HMOX1, CAT, BCL2, CASP3
Column: jrd-65-073.nxml--Genes
Caption: on NANODROP one (Thermo Fischer Scientific). Primer sequence and annealing temperature are listed in **Table 1**  Information on the primers used for RT-PCR(°C)GAPDHHMOX1CATGPXSODBAXBCL2CASP-3

Paper: PMC6379763
